Gene lists read by software from the paper's tables and supplementary files (Rummagene). Names were converted to human gene symbols, whatever the organism studied; row order is not kept.

Genes (107): CLTC, MSL3, EHMT1, PBX1, NSD1, MYT1L, ASXL3, SETD5, GNB1, KAT6A, GRIN2A, CHD3, THOC2, PUF60, MBD5, TNRC6B, RAD21, DNMT3A, GNAI1, HDAC8, ANKRD11, MN1, STX1A, AFF4, NAA10, PRPF8, POGZ, AHDC1, CHD8, CLDN5, DYRK1A, KDM6B, CSNK2A1, MED13L, GIGYF1, IRF2BPL, STXBP1, SCN8A, EBF3, CHD2, ASXL1, CASK, KCNMA1, MECP2, TAOK1, SPEN, CDK13, DNM1, SON, PUM2, CAMTA1, NIPBL, GRIN2B, DDX3X, HK1, SMARCA2, CUL3, NBEA, PTEN, DYNC1H1, TRIP12, CREBBP, AUTS2, WDR45, PTPN11, CHD4, USP9X, KCNQ5, TCF20, GABBR2, MTF1, CACNA1G, POU3F3, ANK2, SKI, GRIN1, GATAD2B, KRAS, KIF1A, KMT2A, SMC1A, EP300, SMC3, AGO1, UBE3A, SCAF4, SETD2, TCF7L2, CDC42BPB, ZBTB18, SMARCB1, CTNNB1, SATB2, CACNA1A, FOXP1, ARID1B, NRXN1, FOXG1, SOX5, PHF8, KMT2C, SCN2A, TRRAP, RORB, TCF4, GABRB3, NR2F1
Column: 41598_2024_53358_MOESM2_ESM.xlsx-Supp_table_1_variants_analyzed-Gene

Genes (7): CACNA1A, THOC2, ANKRD11, SMC3, SETD5, MED13L, MBD5
Column: 41598_2024_53358_MOESM2_ESM.xlsx-Supp_table_3_ddPCR_primers-Gene

Paper: PMC10912112
